Gene lists read by software from the paper's tables and supplementary files (Rummagene). Names were converted to human gene symbols, whatever the organism studied; row order is not kept.

Genes (248): MASTL, RFC1, SESN1, RUVBL1, PSMB7, KRAS, ATRX, ATRIP, ERCC3, GNL1, GTF2H2, APEX1, SETX, BAZ1B, USP1, XRCC1, MYC, UBE2V2, ERCC6, POLM, RFC4, POLR2G, DYRK2, NIPBL, RAD51C, MLH1, ERCC2, HERC2, POLQ, IGHMBP2, RAD23B, TIMELESS, RFC3, CASP2, PNKP, XRCC4, RAD51, PPP1R15A, RPA2, CHEK1, TFPT, SP100, CHAF1A, CRY2, MUS81, FBXW7, CHEK2, XRCC6, MCM7, BABAM2, APEX2, NEK11, RPA1, SLX1B, RAD54L, TRIP12, USP10, CDCA5, NFRKB, RECQL, RAD54B, ALKBH3, POLH, ERCC1, CDK7, ASH2L, PRKDC, USP28, RBBP5, EXO1, TREX2, FANCB, STUB1, MPG, MEN1, TERF2, TOPBP1, SOX4, MNAT1, MSH4, NPM1, GTF2H5, POLR2H, GML, POLD1, CLSPN, MDM2, RPA3, ZBTB40, EYA3, POLG, H2AX, RAD1, BLM, PSMA5, REV3L, TRIM28, IFI16, FANCA, NHEJ1, PSMB4, TOP2A, TDP1, NEIL2, RPA4, XRCC2, BRCA1, CDK2, ERCC8, POLR2A, POLK, DCLRE1C, MAPKAPK2, SMUG1, POLR2I, TDG, TCEA1, HMGA1, PSMA7, RUVBL2, DCLRE1A, SSRP1, APTX, POLI, PMS1, NUDT1, POLL, RBBP8, XPA, RAD9A, MUTYH, RAD17, MGMT, RAD23A, ATM, SMG1, BRIP1, ATR, XAB2, CINP, PARP2, WRNIP1, RFC2, UBE2B, PSME2, BRAF, BRCA2, KIF22, POLN, NSMCE3, RPS3, UBE2N, MSH2, PCNA, RAD18, POLR2E, NTHL1, PPP2R5C, REV1, NEIL1, SHPRH, FANCG, MRE11, FANCD2, TP53BP1, GTF2H4, DDB2, TREX1, PLK1, PSMD3, PMS2, NONO, UNG, MSH6, POLB, DCLRE1B, DDB1, FEN1, RAF1, TAOK3, YAP1, TERF2IP, SUMO1, ERCC4, XPC, RAD51AP1, RFC5, MDC1, XRCC3, PSMD14, POLR2B, OGG1, FANCM, LIG3, HUWE1, CCNH, RBM14, HUS1, MSH5, PSMC4, POLE, NEIL3, BCL2, RFWD3, WRN, CDKN1B, FANCF, RIF1, BARD1, RAD52, APLF, ACTR5, MAPK3, RDM1, MAD2L2, PARP1, PSMA1, POLR2F, EME1, PSMD4, VCP, TP53, GTF2H3, RAD50, UBE2A, RECQL4, GEN1, PROKR1, GTF2H1, RRM2B, ERCC5, XRCC5, RECQL5, LIG4, MSH3, MBD4, CLOCK, LIG1, CETN2, ALKBH2, MLH3, FANCC, WDR33, NBN, MAPK14, FANCL, SEM1, FANCE
Column: pnas.2616452123.sd04.xlsx-Pools_composition-DDR1_249_genes_2controls

Genes (394): BCL9, RPS6KA3, NOS3, POU2F2, MRPS12, CYP11A1, CREBBP, FABP1, H1-4, LDHA, HOXB5, AKR1C2, ADD1, MAPK9, CTBP1, ERH, CDKN1A, IKBKB, MYO10, EIF2AK2, DARS1, BID, PRKCD, PTMA, CD44, CTBP2, FOXM1, HNRNPM, BAD, RAP1B, HNRNPU, H1-0, HTR2B, ATP8B1, ADRB2, PTPRO, PER1, FRZB, RGS12, AKT2, KDR, GPS1, MMP9, KIF11, DNMT3A, MFAP1, HNRNPC, NFKB2, KLHL27, KCNJ8, MCM3, CDC5L, PAFAH1B3, TBCB, TRPM1, MCM4, PPM1G, NDUFB4, HNRNPF, CELSR3, BIRC2, RFX2, NUCLEOLIN, MFGE8, FOXK2, EPHB3, PPM1A, RHOA, BUB1, MCL1, NUCB1, DPF2, EGR2, RPS6KB2, HSPE1, CHUK, ING1, MECP2, POU4F2, PPP2CA, FKBP5, MYH10, CDC25A, DLX6, RPS6KB1, EIF3E, CASP8, MLANA, HSPA9, MAP1B, RELA, CDKN3, PTPN14, PRKCE, CYP2A7, EEF1D, JUNB, ATP2B1, IFNGR2, CNOT2, DSPP, AGFG1, ITGB1, PLSCR1, CYP2A6, PRKAA1, SLC26A3, PFAS, CRIP2, FLNA, EP300, ZFHX3, DNMT3B, CCNC, LRBA, GSK3B, DDX6, APOH, PLS3, PLEC, EPRS1, CDH17, MPP2, PURB, MAPK8, PRCC, IK, CDKN2A, MAP3K1, NR3C1, PDK1, PRKAR2A, CSTF2, PMP22, SLC25A6, PPP1CC, DHODH, GNAZ, MOS, GSK3A, DAXX, EWSR1, MATK, FYN, IL16, H1-3, KRT8, BRF1, HNRNPA2B1, MOV10, HDAC1, MBD1, CUX1, PIN1, ILF2, LCT, IFIT3, CTNNA2, IL13RA1, PBX2, FARSA, PPP1CA, ACLY, PFKFB2, GTF2F1, JUN, HCFC1, PEX1, EIF2S1, NFKBIA, ELF1, RAD51B, RPL13, PRKAA2, RPS6KA1, CCNE1, MAP4, RAD51D, SMAD1, BCL7A, PPP1R2, NUP88, CDC25B, FN1, H3-3A, RAB6A, ITGAL, NUMA1, MCM2, ENSA, CANX, ITGAV, DHPS, ABCB1, MAP3K3, FADS3, HSPA8, APP, FAP, CSNK1A1, CDK5, EZH2, LIPC, BTF3, PCM1, ATP1B3, OCLN, FGFR4, DOK1, GJB1, BIRC5, H2BC21, ACP1, MAD2L1, PKM, PPP1R12A, FOXO1, NRG1, MAP1A, PRMT1, RERE, HSPD1, E2F5, HOXB6, MAPK1, PPP2R1A, ROBO2, CASP10, KRT81, PIK3C2A, PVALB, CTH, LIPA, DHX9, CHD4, CTNND2, NKTR, AKT1, NME1, ABL2, AHSG, RREB1, PARN, GSTM5, GRK2, PDE6D, UPF1, LMNB1, GOLGA2, ATP6V1C1, DCK, NKG7, CDC25C, PKP2, NFATC4, HSP90AB1, HDAC2, TLX2, RBBP6, KRAS, RB1, CD19, EPHB4, ANK3, BAG1, CENPF, MATN2, CIRBP, MYOD1, ABL1, MAN2A1, NACA, MITF, ABLIM1, LLGL1, PPP2R5D, PAFAH1B2, MX2, GPR32, PPP1R7, CKS2, BRAF, PRKCB, JAG2, EGFR, IPO5, GNA11, ELAVL1, ITGA6, PTGFRN, DFFA, RBM4, MED1, ROCK1, CNOT4, GABRR1, FKBP4, EIF4EBP1, DUT, AFDN, PDE3A, GTF3C1, PRDX1, FLT3, ATF2, MMP2, NCAN, BCL2, GTF2F2, KMT2A, ILF3, PLS1, MYO9B, ROR2, OPRD1, PPP4C, HTT, RPL27, ANXA2, STMN1, PML, AMPD2, KPNA2, BPTF, CACNA1A, PIK3R2, PHC2, HSPA4, LMNA, IRS1, DVL3, GNG5, FUS, DVL2, CREB1, GRIA2, RRM1, ATF1, APLP2, PNN, PDE1B, CENPE, ARID4A, DNMT1, PDX1, HLA-A, AOX1, COL1A2, TRDMT1, HPCA, CDS1, BUB1B, NFIA, NASP, PLCG1, LMO7, EPS15, CLNS1A, RBBP4, MECOM, MAP2, NPAT, IARS1, PCDH7, CFL1, PTMS, EPB41L2, MTOR, CLK2, DYNC1I2, PKD1, PGR, PCK2, PTPN13, ACACA, DMD, AHCY, YBX1, GJA1, MCM6, BRD2, DHX8, RAF1, PTEN, RARA, HLA-DQA2, GPR35, ARHGAP35, H2AZ1, PGD, PLAAT4, H1-5, NRF1, MDM4
Column: pnas.2616452123.sd04.xlsx-Pools_composition-DDR2_399_2

Genes (396): GFUS, WNT8B, TACC1, SMARCA4, SPAG5, RANBP3, DDX42, NUBP2, IKZF2, CCT4, ZNF592, COPS3, ATP2C2, POP4, SLCO1B1, SF3A3, SNAPC3, FUBP3, CLIC3, SRCAP, POLR1G, HSPA4L, RIMS3, C2CD5, TPR, TMPO, DNAJA3, TAGLN2, PCLAF, CSDE1, ATRN, SH2D3C, H2BC9, RPL35, SPEG, TAF15, N4BP2L2, BAG6, SOS1, DVL1, STK24, BAP1, TBC1D4, OGT, GABARAPL2, ZKSCAN1, SNRNP27, CROCC, ZNF711, UTP14A, TAF1C, SF3A1, OGFR, SLC28A2, MED21, SMPD1, AKT3, ZNHIT1, TH, RBM19, KRAS, STAT1, MYBBP1A, LATS1, MRAS, BRD8, YWHAG, HDAC6, USP34, TSC1, RBBP9, PSIP1, BUD31, AKAP12, ZMYM4, STK11, MLLT10, SF3A2, PPIE, TXN, EIF4A3, MTMR2, THOC5, KDELR2, TOP2B, CLIP1, COPB2, ARFGEF2, SAFB, LSM6, BRAF, NCOA3, MTHFD2, TP73, BAZ2A, XPO1, N4BP1, USP39, NSA2, ZNF365, KIF2C, GDF5, VIM, ZC3H11A, BCLAF1, SNRPC, TBC1D8, LRRC41, SSR1, DDX19B, CGGBP1, SYN1, PIP4K2B, INA, KBTBD11, AKR1D1, ZRSR2, SMC3, PRPF3, STX6, LAMTOR5, SON, B4GALT4, SP1, FAN1, COBLL1, USPL1, TARS1, ST6GALNAC2, ZNF264, SNRPD1, CHAF1A, GLP2R, DDX39B, PEA15, OXSR1, PAICS, SIRPB1, RBM10, MORC2, TMED10, TRAF4, APC2, DLGAP5, TCF19, DDX17, TGIF1, TOP3A, AKAP1, MAGED2, TERT, SLC75A1, DPYSL4, ZNF234, BTN2A2, SMC1A, UBA1, BCL2, SMARCA1, CEP170, TLE3, NCOA2, ZNF226, MTFR1, CARM1, SUGP2, VAMP2, ZNF24, DDI2, TRAF2, NCAPD2, GPRC5A, EHMT2, H2AC6, CCL3, TAF6L, CDC37, SMARCC2, RAF1, SF3B4, CASP8AP2, SFSWAP, IRS2, UBA2, SNRPB, ERN2, SMARCA2, SLC9A1, HPS5, KAT5, PRPF8, EIF3D, DDX52, TCF20, SRRM1, ZKSCAN8, SART1, EFTUD2, CDK13, SRC, RPS6KA5, NAMPT, MRPL3, UBTF, SUPT6H, ARIH2, FEZ2, TWIST1, RNF40, TTK, PRDX2, MAP3K2, CYTH1, COPZ1, CUL2, EEA1, HERC1, SLC12A2, SEC16A, STAT3, VPS9D1, SART3, STK16, GTF2IRD1, MED27, TRAF3, MED14, ZNF207, IQSEC1, TUBGCP3, U2AF1, AQR, UBAP2L, USP6NL, MSLN, PSTPIP2, ALMS1, IKBKG, TTN, SERPINB7, CPSF6, MBD2, ANKRD26, ARID1A, HLTF, TAF11, CXCR4, PRDX4, CDYL, PPIG, YAF2, AKAP9, PKD2L1, G3BP1, BCL2L11, YWHAZ, KAT7, ZRANB2, KAT6A, SNRPD2, POP1, TTF1, VPS72, SVIL, MBTPS1, ZHX1, TIMP1, ZNRD2, MED24, SCAF8, DEK, MANF, SCGB1A1, VPS4B, SF3B2, TCOF1, DDX18, USP20, SYNCRIP, TRIM21, MED17, SEC22B, UBE3A, ATXN2L, SLK, SPAG9, ATE1, SLC1A1, SAFB2, MAD1L1, SLU7, CUL3, MAP4K4, TIMP2, SALL1, NOP56, RIPK2, MYOT, NCOA1, ALYREF, RASSF1, KIAA0586, RAPGEF2, SNRPA1, KHSRP, TOM1L1, ZNF8, RRM2, MAEA, CBX1, CBX3, RBM6, RPS6KA4, CUL1, WTAP, SLC10A2, SSBP1, ATP5MF, SAE1, PHLDA1, PRRC2A, ZNF157, SUV39H1, DAP3, TCF12, WDHD1, FKBP6, ZNF460, TOP1, FUBP1, CDC42BPB, PPFIA1, ROCK2, ZNF180, SCML2, HIRIP3, BAZ1A, SHC1, THRAP3, ZBTB18, FZD9, KIF20B, BCL7C, SMNDC1, MAB21L2, HSP90B1, DMC1, SDHC, BARX2, U2AF2, PABPC4, UGP2, AURKA, SMARCB1, DBF4, SNRPE, TAB1, PABPN1, CLP1, PHF14, H1-10, CKAP5, RO60, MED6, SLC2A1, NSD2, USP19, TP63, VRK1, ZNF16, ZMYND11, MAD2L1BP, HDAC4, SLC6A2, SCAF11, TFG, PRP4K, MATR3, TRIM24, VAV2, USF1, SH3PXD2A, USP15, IKZF3, SYNJ2, WEE1, FAM114A2, SMR3B, SNRPF, UCHL3, SNRPD3, AKAP8, PKP4, RANBP9, CDC16, ELL
Column: pnas.2616452123.sd04.xlsx-Pools_composition-DDR3_402_2

Genes (391): PHF3, NSUN2, ACIN1, MTPAP, SPDL1, ZFP69B, MGA, INTS7, USE1, SHLD2, CWC22, CCHCR1, PRPF38B, DNTTIP2, ENAH, EXOSC5, RRP1B, GGA1, BSCL2, WRAP53, CEP55, SLC25A36, RPGRIP1, TMEM230, PLEKHG1, CRNKL1, CHD5, TIAM2, CHTF18, ZBTB2, SPEN, ABHD17B, LSM2, PHACTR4, CCNL1, AFF4, FOXJ2, PCDHGA10, RBM15, ZNF318, RAPGEF6, ZBTB10, RBM22, LSM4, ESYT2, ZZZ3, CHFR, RBMX, PACS1, TIPRL, COPS7A, CABIN1, ZC3H13, CDCA8, TTC17, PHRF1, LCOR, TBL2, HP1BP3, CFAP44, LIMA1, LGALSL, PSPC1, CCDC90B, SH3KBP1, SLC6A16, PRPF6, ALS2, BABAM1, CLASP1, AHCTF1, ZDHHC17, INPP5E, TNIK, NCAPH2, KRAS, SPPL2B, ASXL2, CPSF2, SCFD1, CIZ1, LGI2, ZNF280C, RNF213, DISP3, SMU1, POGZ, TRAPPC1, PTPN23, SEMA3G, CCDC86, ZCCHC8, MCM10, NUCKS1, ARL2BP, PITPNM2, PDXDC1, TOR1AIP1, PAF1, NDRG3, INTS13, ESF1, LBHD1, ACOT13, PELP1, POLE4, IKZF4, PHF23, BTBD8, SNW1, ZNF335, RPRD2, ACSM5, CSTF2T, YIPF3, ZNF608, PPP1R12C, INTS2, COX16, NDRG2, LRP1B, PCDHGA1, ATP6V0A2, LPIN3, PPP6R3, SPO11, TUT1, DCUN1D1, SLC4A1AP, NKAPD1, GPRC5C, SF3B6, CHD7, GAPVD1, DHX35, ISY1, APPL1, NOSIP, BRME1, WDR11, EXOSC3, DDX24, SCPEP1, COP1, OXR1, ZMYND8, EQTN, PTPN20, RNF19A, BCORL1, SRRM2, SF3B3, MOB1A, UBL5, NUP107, ZNF638, WIZ, SIX4, IL17D, METTL3, GEMIN8, TIGAR, PHAX, ATP10A, RCC2, ETAA1, MIER1, BCL2, KRI1, KIF13B, RNF138, THG1L, MARCKSL1, RNF216, RSF1, LUC7L2, CGN, SF3B1, RBM34, ABTB2, NABP2, HEATR1, NOP10, ARFGEF3, RIGI, LATS2, MED13L, NUSAP1, NDE1, EPB41L3, CEMIP, KIF1B, ZFYVE28, WDR91, SINHCAF, ZNF287, PARP6, ANKRD28, RBM25, YEATS2, ZBTB21, WNK1, MCCC1, CACYBP, CD274, SENP6, PKNOX2, SMC5, IWS1, RAD54L2, COMMD2, SQOR, ARHGEF12, ZSWIM5, STK33, AHDC1, NDUFAF7, PSMG2, SMARCAD1, ZNF462, BDP1, PRUNE1, TMEM242, DTL, WDR43, WWOX, LRRC36, CMTR1, CCT5, SHROOM4, LDLRAP1, ATAD2, RNF20, LGR6, UBR5, MEAF6, WDR44, CCAR1, UIMC1, PLCL2, PCDHGA3, ZNF106, UTP3, FNBP4, CDC50A, BEGAIN, ZSCAN5A, KDM2A, MED31, PRPF19, ANAPC2, PBRM1, TPX2, METTL16, ZBTB44, SUN2, ZNF574, ZGRF1, CARF, NIN, SNRNP200, ACAP2, RAVER2, NSUN5, ZC3H4, BLTP3A, BAHCC1, FIGNL1, ORC3, FANCI, MYO5C, PSMC3IP, NUFIP2, SENP3, UBE2R2, DAZAP1, BATF3, PRKAG2, MMS19, HTATSF1, PBK, MED9, TAF5L, UBXN4, STK39, ZNF286A, ANAPC5, ECPAS, PALLD, HAVCR1, UTP18, SND1, RASAL3, SMIM11, NSMCE4A, AUNIP, ARHGAP21, SERGEF, ANKRD11, RNF181, BRAF, MIF4GD, KCNH4, UBXN7, SSH3, PNKD, ZDHHC9, THAP4, PRPF31, UGGT1, TUT4, ZNF292, UBQLN4, RALY, RTRAF, COMMD8, ELAC2, LRFN1, PAPPA2, KANK2, TIPIN, MBD3, USP24, KLHL42, PCDHB7, MAP10, NSD3, RAF1, MED4, BRWD1, NUDT11, LARP7, SYBU, GPATCH8, SBDS, HPF1, CSMD1, LARP1, NSL1, DDX56, LSM14A, PRDM10, ZC3HAV1, LENG1, DOCK10, SEPTIN6, TMUB2, RCOR1, ARID1B, ADNP, MRPS6, FMN2, NUP205, ICE1, POLR3E, PDS5B, UBXN1, UBE2S, ORC6, LUC7L3, DAZ4, PRODH2, PCNP, MYOF, LMOD3, AMZ2, POLA2, N4BP2, EDC4, MTCL1, PABPC1, NAT14, ZNF281, PNISR, DNAJB11, ZFP64, CLASP2, NARF, NUDCD3, STK38L, FKBPL, SLF2, CDC40, WBP11, OTUD7B, AASDHPPT, SIRT2, UBAP2, NLE1, NCBP2, STARD7
Column: pnas.2616452123.sd04.xlsx-Pools_composition-DDR4_402_2

Genes (304): CDRT15L2, ZNF879, HPS3, CEP95, TMEM132B, MON1A, ADAT3, RCSD1, SF3B5, KRT8, NOPCHAP1, SPPL2C, GPRASP2, CCDC82, TMEM250, CENPT, MAP9, CCDC8, SDE2, PHF5A, TMEM145, SYT16, KRABD2, PCGF6, MAST4, ZNF420, DCPH1, SGO2, TMEM61, ZNF397, ARHGAP28, CD200R1, B3GNT4, TMEM154, GALP, TUBB6, EEF1AKMT2, ERI2, RUNDC3B, RUFY1, OBI1, SMIM12, PAQR3, USF3, BUD13, ZSCAN22, MMAB, METTL18, BRAF, ZC3H14, RPAIN, PAPLN, RALGAPA1, APOE, MAF1, DNHD1, PHC3, UBR1, RPS6, FAM241A, PRKDC, BNIPL, HDAC11, SLX4IP, CCNY, SEPTIN10, ARMC6, NEK9, MOB2, ATP13A4, WDR82, ASB17, DOT1L, EHMT1, ZNF616, BOD1L1, QSER1, ARHGAP39, WASHC2C, PALB2, PML, PALM3, LRRC34, CHAMP1, MAP3K19, PLEKHO2, OR51F2, ZFYVE19, MED10, TSSK4, TSSK3, ZMYM1, DEFB123, SPATA13, PPM1L, DCAF12L1, JMJD1C, RBBP4, ANKRD42, CDC73, TCEAL6, KRAS, TRIQK, LMTK3, TTI2, LRRC42, ADAMTS16, L2HGDH, ZFPM1, IZUMO2, ZNRF2, STXBP4, ART5, SETD7, SUV39H2, ZNF763, TRAF3IP3, SLX4, OR6V1, POTEB, ZC3HAV1L, NXPE2, KRT24, CPNE8, TXNDC2, GRAPL, ABHD3, ESCO1, OR2T11, ANKRD13A, SIMC1, SLTM, IFT74, TIGD4, SPG11, ZNF787, CEP97, CREBRF, TEFM, ICE2, NKAP, PPP1R1B, OR10K1, ZC3H18, PPP4R2, RSKR, NHLRC4, AEBP2, KLHL29, ZFC3H1, ATAD5, RIMS4, SPNS2, TSEN2, TOR1AIP2, TLE6, TM4SF19, ARK2N, CHD6, ARHGAP30, DOCK11, PARP8, TERF1, KIAA1671, POLDIP3, ABRAXAS1, PROSER1, SAXO5, CDC26, CLEC4G, CDCA3, WDR89, DTWD2, SAAL1, PAQR4, DIDO1, TBL1XR1, FOXK1, ZFP57, PHF6, GLB1L3, MLKL, BRWD3, DCP2, AFAP1L1, FAM76B, MAML2, FAM237A, ATXN1L, DOCK7, FBXL13, CARD19, ODAD4, RHNO1, BCL9L, TUBB, CNOT12, AMOT, PITPNM3, MBOAT2, DHRS13, INO80C, SZT2, KMT5A, PARP10, UNC45B, RPAP3, H3C14, USP43, HASPIN, LAMTOR4, FIMP1, CBX3, CARF, JDP2, ADGRG4, MYSM1, MED8, HELB, FNIP1, LYSMD4, ARHGAP18, ZNF768, RAF1, VPS26B, MARVELD2, TEX36, PNPT1, OSBPL6, LMNB2, ZNF418, PRAMEF17, HDAC10, PUS10, TMEM192, ZNF830, THSD7B, SIKE1, CYRIA, TSEN54, BEND4, CNTROB, CAPS2, CCDC120, PWWP2B, CEP128, CCDC144A, GADL1, CFAP36, TMEM164, ENDOV, HDHD2, LRWD1, RPTN, KICS2, PRICKLE2, TADA1, SNIP1, OR4K14, MSL1, SPATA31C1, BCL2, ZDHHC20, MED19, METTL8, CCDC85A, ATP11C, FSAF1, ZNF600, HELQ, KLC3, TRIM49, SIK1, PGBD4, TXNRD1, CAAP1, FAM24A, TCEAL3, DAW1, CREB3L3, CADPS2, LIPI, IQCN, RAB2B, RFESD, PRR14L, MTDH, CHPF, UBN2, FERD3L, FAM76A, IFT56, ZNF280B, PRP4K, KCTD12, ZKSCAN4, TMEM107, FYCO1, PHYHD1, NR2C2AP, RBM43, ABHD12B, ZNF484, ZC3H8
Column: pnas.2616452123.sd04.xlsx-Pools_composition-DDR5_325_2

Genes (319): NABP1, AEN, NFATC2, POLR2K, USP7, TFDP3, MRPS9, NDRG1, ASTE1, PSMC3, PALB2, FBXO45, CIB1, TAF1, HIPK1, CIDEB, RPS27L, MNDA, EYA4, HIC1, POLR2L, SWI5, FAAP20, RAF1, POLD2, TDP2, ACD, RTEL1, ABRAXAS1, TYMS, PSMD13, USP3, CHCHD6, CIDEA, NUAK1, PSMD1, PSMD8, CRADD, BBC3, PSMA3, AATF, FNIP2, CCNA2, EMSY, AP5S1, COP1, MAPK12, NCOA6, PGAP2, SMARCA5, MC1R, DTL, PLK5, MCTS1, JMY, CASP3, PSMC5, PRMT6, MYO6, ASCC3, DNAJA1, FANCI, DDIT4, POLE2, SGK1, SMC4, IRF7, PSMD12, ABL1, MCM9, PCBP4, CDIP1, LYN, PARG, BABAM1, SUPT16H, SFPQ, SMC1A, MCRS1, NSMCE4A, INO80D, INO80C, UPF1, PSMD2, TTC5, GRB2, TNP1, PAXIP1, CDK9, GTF2H2C, CDC14B, CDK1, TRIP13, PSMD6, CEP63, PSMD5, HMGB2, MAPK1, DTX3L, MAP2K6, CCNG1, MAP3K20, UACA, FBXO6, CCNO, PRPF19, EP300, UBB, PSMA8, MORF4L1, RPAIN, GTSE1, POLR2J, UIMC1, MRPS11, INTS3, PTTG1, PSME3, PSMD10, ATMIN, TRIAP1, ERCC6L2, IRF3, RASSF1, EYA1, BCCIP, ZRANB3, APBB1, PSMA4, SMC1B, CASP9, KAT5, SMC5, POLR2C, INO80B, BTG2, CHRNA4, CUL4A, BAX, PSMB9, SFR1, MRPS26, MUC1, CDKN2D, TOPORS, TENT4A, PSMA2, UVSSA, EME2, POLG2, TP63, MICA, BRSK1, CSNK1D, PSMF1, PIDD1, PSMC2, ACTR8, SPRTN, TP73, RAD9B, DYNC1H1, MPLKIP, NSMCE2, USP16, SMC6, CRY1, PYCARD, FOXO4, SMC2, UBE2T, SPDYA, MRPS35, PSMB8, MMS19, UBE2D3, TAOK2, CSNK1E, NUPR1, FAAP100, HMGB1, FOXN3, ACTL6A, XIAP, PSMB6, STK11, E2F1, TICRR, CHD1L, FOXO1, HINFP, KRAS, GADD45A, SOD1, USP47, SLC30A9, INO80, NEK1, RNF8, AP5Z1, CTLA4, BCL2, ENDOV, CCND1, RNF168, ASF1A, OTUB1, UBC, CDKN1A, MORF4L2, POLD3, CHAF1B, INO80E, PSMB11, BCL3, UBE2W, FBXO31, PSME1, SIRT1, PMAIP1, AK6, FTO, PARP3, PLK3, ING4, NABP2, MCM8, TONSL, EEPD1, ATXN3, BRCC3, PSMD7, PARP4, ZSWIM7, KIN, RAD51D, DDX1, TAOK1, IKBKE, SMC3, RAD51B, PSMB3, WAC, ALKBH8, PSMC1, HMOX1, RNF169, WNT1, PSMD11, PSMB1, RINT1, TLK1, POLR2D, PSEN1, SFN, TFAP4, VAV3, RBX1, BAG6, APC, UCHL5, FZR1, PSMD9, BCL6, SLX4, EPC2, PSME4, POLA1, PHLDA3, TIPIN, ZFYVE26, ZMAT3, SPATA18, PSMB5, UHRF1, CEP164, ATP23, DGKZ, TLK2, HMGA2, FAAP24, YY1, DDIT3, MAEL, DNA2, NEK6, NEXMIF, SWSAP1, RPS6KA6, PARPBP, PSMB2, HIPK2, FAN1, PSMC6, FOXM1, TIPRL, CUL4B, MMS22L, INTS7, RAD21, RPS27A, INIP, ALKBH1, POLD4, FOXO3, PTPN11, EYA2, UVRAG, NSMCE1, ATAD5, UBR5, PSMA6, SETMAR, BRAF, ZBTB32, EID3, IKBKG, RBM38, GADD45G
Column: pnas.2616452123.sd04.xlsx-Pools_composition-DDR6_322_2

Paper: PMC13552660 (part 1 of 3)
